Gene lists read by software from the paper's tables and supplementary files (Rummagene). Names were converted to human gene symbols, whatever the organism studied; row order is not kept.

Genes (203): CACNA1C, ZNF804A, SMAD3, ADTRP, ADAMTS9, ACTL9, TFF1, RBBP8, IGF2BP2, BATF, WDR12, ELF1, ETS1, CFI, TP63, GNA12, ICA1, ARPC2, SP8, IL13, DAB2, JAK2, CNNM2, CDC42BPB, LDLR, BLK, LMAN2L, PTPRD, STAT4, AIRE, OR8U8, PSMD6, PADI4, ZFAND3, BCL11A, BICD1, PXK, LRRC32, GLIS3, NRGN, ARID5B, TYK2, ICOSLG, HNF1A, CEBPE, MRPS6, MIA3, IL23R, IL17REL, FBXL19, VEGFA, SNCA, THADA, LCE3D, UMOD, RASGRP3, TSPAN18, MCF2L, RNF186, STK39, BACH1, CTLA4, XKR6, HNF4A, PCSK9, TNFAIP3, GPR35, KCNQ1, SCUBE1, LRRK2, IL1R2, TENM4, PEPD, FTO, FOXQ1, IRF5, IL2RB, CDH1, NCAN, LIPA, IKZF1, PTPN22, IL7R, ZNF652, ANK3, ARAP1, FOXP4, SCARB2, CD40, RBPJ, SLC15A4, SORT1, ERAP1, ESR1, ALDH2, TP53INP1, MTNR1B, LDAH, FGFR2, PECR, NINJ2, IL12B, ATP2B1, NOS2, PITX2, CCR6, PTGER4, FCGR2A, GBA1, SRR, IL10, ZFAND6, LYN, BRAP, NKX2-3, JAZF1, CCL21, TNIP1, IFIH1, CD247, CXCL12, SPRY2, MLPH, ANKS1A, TAFA5, OVOL1, MAPT, TIMP3, ADAMTS7, DAP, MAEA, CETP, RORA, NFKBIA, SLC22A5, CDH13, WFS1, PRC1, KCNK16, SPRED2, IL6R, BST1, TNFRSF10A, CARD9, REL, KRT8, RAD51B, IRF8, CDKAL1, CCNY, IRS1, SYT11, TCF21, KCNJ11, TNFRSF9, KIF3A, KLF14, IL2RA, ZBED3, PDE4D, CFH, SLC30A8, BANK1, LIPC, PLPP3, TNFRSF19, TRA, PHACTR1, LSP1, DENND1B, INAVA, HHIPL1, SLC41A1, IL33, ABO, PRLHR, LPA, UBE2E2, C3, ZC3HC1, MAP3K1, MACIR, IL18R1, PSMG1, MRAS, ZNF365, LIF, MST1, FLG, NOTCH2, EMSY, MAD1L1, GSDMA, HMGA2, NR5A2, SOX17, TRAF3IP2, ACMSD, ORMDL3, TCF7L2, NMNAT2, XXYLT1, AFF3
Column: pgen.1003566.s004.xlsx-Hoja1-Unnamed_4
Caption: in subsequent European, East Asian and/or African GWAS (181, 225 and 61 attempts, respectively, **Tables S4**)  List of genome-wide significant associated SNPs and ongoing replication attempts gathered.(XLSX)  Click here for additional data file

Paper: PMC3681663
